Paper: PMC8944212
Source: Rummagene, which extracts columns of genes from supplementary tables. Genes are given as human symbols even where the study used another organism, and not in the table's order.

Column: v1.xml-Table_2-Gene_name
Genes (10): ANGPT2, ANGPTL3, COL15A1, COL18A1, CSPG4, DCN, FN1, HGF, HSPG2, THBS1
